Gene lists read by software from the paper's tables and supplementary files (Rummagene). Names were converted to human gene symbols, whatever the organism studied; row order is not kept.

Genes (18): MYO1E, CARD18, RPS27A, PTGER3, TACR3, DSP, RPL26, NPNT, VAV3, SOX6, CCN4, RPS24, ADAMTS6, LONRF3, BCHE, RPL32, SLC7A2, CDH19
Column: media-1.pdf-11-PENK

Genes (18): PRSS12, CNDP1, FBXL7, RPS23, PROX1, CXCL14, LRIG3, CA8, VRK2, FAT4, IGFBP7, ZFHX4, MAF, SKAP1, TMEM132C, TOX3, ARHGAP6, CRYAB
Column: media-1.pdf-11-ANKRD62

Genes (18): RPL19, SCN7A, HIF3A, EYA4, RERG, SEMA6A, SLC5A8, DPP4, NXPH2, ERG, RASGEF1B, TFEC, OR3A2, ELN, SLC6A1, RXFP2, BTNL9, RASSF6
Column: media-1.pdf-11-APOE

Genes (18): DOCK8, CAMKMT, RGS22, PLSCR4, SLFN11, SCML4, ENPP1, EMCN, EEF1A1, DENND2A, CCDC178, ROR1, RUNX2, RYR3, FAU, IGSF1, GPR149, CNGA3
Column: media-1.pdf-11-CCN2

Genes (6): LINGO2, RORA, MEF2A, SF3B2, TCF4, ANKHD1-EIF4EBP3
Column: media-1.pdf-17-Unnamed_0; media-1.pdf-18-Unnamed_0

Genes (8): TCF4, ANKHD1, ESRRG, RORA, ID1, MEF2A, SF3B2, LINGO2
Column: media-1.pdf-19-Gene

Genes (17): FAT4, ENPP1, RPS23, SLC6A1, RPS24, SOX6, SEMA6A, PTGER3, PROX1, VRK2, APOE, CNGA3, RPL32, BCHE, ROR1, RUNX2, MYO1E
Column: media-2.xlsx-Data_S8-Gene

Genes (360): STK33, RPN1, ZNF404, SNX29, SNX31, WWOX, APOLD1, PHOSPHO2, CCNB1IP1, CSGALNACT2, IQCK, DZIP1L, MEIKIN, NTNG1, BBS9, ZNF283, NAPG, SFTPD, SAXO2, GALC, CCDC163, SDK1, ATG10, LCN12, CCDC32, ERI2, GSTO2, TMEM144, EXOSC6, APOL3, RGR, PHACTR4, LAMP3, SLC20A2, GRIK2, B3GALT5, EFHB, ACYP2, LILRA2, GOLGA6L10, CDIP1, MPP7, PRKG1, RBM6, ARSJ, NARF, DYNC1I2, C11orf42, FAS, AGL, ZNF429, CALCRL, MFAP3, CCZ1, ACOT1, EPHA4, FOXN2, ECM2, MYO6, PGGHG, ICAM3, STH, PPHLN1, ROGDI, CFDP1, ZNF736, MICA, LRP1B, LMOD1, CCDC88C, NAPRT, TMC1, KANK2, ASRGL1, NALCN, SPX, MAP2K5, HP, DNAJC6, CCDC170, TTC23, KANSL1, CD38, IGSF5, FLYWCH1, IQCB1, TRMT9B, SPECC1, TESK2, CHKA, ERGIC3, DYNLT5, ITGB3BP, APIP, CCDC88A, GNMT, HSBP1L1, UPP1, ZNF273, LEPROT, CCDC122, PRPF4, CHRNA5, SMG7, ACER3, RHBDL3, AGAP9, CDC14B, LRRC37A2, PTPN12, COL6A2, CLIP4, WFDC10B, TTLL6, RIMS1, CTTNBP2, BAIAP3, ADD3, PLD5, ACP3, MCF2L2, FKRP, USP53, INPP1, GPHN, TBCE, STK38L, TXNL4B, MCOLN2, MMP24OS, PARD3, STEAP2, DRICH1, CCDC15, TLR10, LDHC, DPYSL5, RAB11FIP4, RDH10, RBAK, BAALC, SAAL1, LINS1, CENPP, SLC13A4, FGD4, EPB41L4A, XYLT2, DPY19L2, PPP2R3C, ST8SIA1, LEPR, ZDHHC21, MASTL, NUDCD3, SNORC, LGR6, NRG4, PACRG, AASDH, VPS53, S100A13, FBXO7, SLC22A15, TULP3, GNB4, CEP192, PSCA, TPM2, MGAM, AVL9, PKD1L1, SDCCAG8, C1QTNF7, DAB1, LYSMD4, TBC1D31, ERICH2, GLIPR1L2, KLRC1, GPRIN3, PPP2R1B, ADCY3, IRAG1, HLA-DMA, NEK1, CHL1, RHD, SMUG1, MALRD1, FAM89A, CDK5RAP3, PM20D1, DPH1, ABCC8, P2RY14, GCLC, GET1, RERE, TAGLN, CASP7, HABP4, LIN7A, SNX19, FN3K, LRRC37A, DYNC2I1, POU2F3, ANXA11, GSTM5, BDH2, PSORS1C1, NKAIN4, DGKB, ZSCAN31, FAM153A, SPATA7, RMDN2, AGT, GRAMD1A, FAM120AOS, NHERF4, GPR171, AS3MT, SYNE1, ITIH4, IQGAP1, HLA-DOB, AKAP3, LSM7, NUP42, PKN2, PCED1B, ARFIP1, TOGARAM2, RRP15, PDE1A, GSTT2B, SPATA6L, FNBP1, PAWR, SYCP3, PCM1, PRH1, ZP3, CERS3, GPR180, VILL, SUMF1, RNASEH2B, DNAH7, TBC1D3D, SCRG1, GSTM2, DPY19L3, ZNF135, DPP10, TTC7B, LRMDA, CCDC125, XRRA1, SRA1, CWF19L1, NOS2, IGHMBP2, TMPRSS11D, MGAM2, MATN2, CALCB, ADCY1, TRIM66, RWDD3, HLA-A, CYP4V2, DNM3, SNX21, NPIPB2, KNOP1, TNFAIP6, SIRAL2, ADAM17, DDX31, NAV3, RAD21L1, INPP4B, CSDC2, ARL17B, FGL1, C12orf60, MAPT, CAB39L, ADAM33, LUC7L2, KLHDC4, ANKRD45, GABBR1, CNDP2, ZNF93, EXOC2, NMRAL1, PWP2, ABLIM3, IL12A, ARL17A, CLHC1, SPATA1, PIGZ, POLI, KLHL32, OR3A2, LMBRD1, GOLGA8B, STXBP6, MAST4, DBF4B, MROH7, LCA5L, SMN2, ACTA2, NOVA1, TAP2, CTSK, ZNF83, MAPK12, PPFIA1, DDX11, NPHP3, TTC3, HHATL, E2F7, ZNF100, TTC12, FOXJ2, TAF1C, CCDC82, ECE2, OLFM2, RANBP17, NPIPA5, AXDND1, SLC28A2, GSTM3, CAMK4, FRA10AC1, KLKB1, KCNQ3, PXYLP1, LTBP1, WBP2NL, PPM1A, MAEL, PILRB, POGLUT1, KCNMA1, TMPRSS11A, ACAP2, MGRN1, COLGALT2, GSDMD, MUC20
Column: media-2.xlsx-Data_S15-Astro

Genes (606): TRPV2, NMRK1, C11orf42, DEMA1, ART3, CCDC66, FAM120B, PHLDB3, ZNF320, DNAH17, SESTD1, NUP42, INTS10, SLC35A1, FAM110D, TBC1D3, STAT3, GNB3, WDSUB1, POLD3, MVB12B, KLHDC4, ZNF254, TTC3, CDHR1, CWF19L1, DRICH1, MAP2K5, SYT14, DCDC2C, SRR, TYW3, SEC23B, FRAS1, SPDYE1, MKNK1, RRP15, CYP2D6, GHR, MYRFL, LRRC37A2, KCNT1, ZNF804B, RRP1B, AEBP2, ERCC5, SPIRE2, METTL27, FAM81A, C12orf60, C2orf72, FITM1, PTPN9, WWOX, EPRS1, ARHGEF28, GAL3ST2, DIMT1, KCNN4, GSTO2, OR6A2, CD55, LSS, TMEM150C, AGBL1, WARS1, NME7, ZNF429, ITGB5, HACE1, ZKSCAN1, MTARC1, ARHGAP24, TTC23, VWC2L, SPINK9, CPAP, MTMR10, SLC9A8, DYRK4, SERINC5, ALLC, SLF2, FAM120AOS, COLEC11, ZNF273, SPATA1, FEZ2, SHTN1, FBXO27, USP40, WDR11, UNC13C, ATG10, PIGW, DHRS11, CDRT4, SPATA7, VSNL1, EIF5A, ZSCAN26, C9orf72, CYP4V2, SPAG1, ST6GAL1, ESRRB, MX1, ZNF589, INSL6, PSMD13, IQCB1, TARS3, PKP4, FKRP, PTGR2, LRGUK, CCDC163, NAPG, SPX, ANKDD1A, ZNF208, WBP2NL, ADGRE2, FN3K, TMX1, SPPL2A, EFCAB5, C15orf40, VPS9D1, EXT2, TARS1, MATN2, RPEL1, COL4A2, SEC31B, CCDC77, ZNF670, LY6G5C, TGS1, ACYP2, GLB1, ARL17A, GLIPR1L2, CDHR3, HSD17B13, ASAH1, CRISPLD1, SYCP3, INVS, ANKRD7, KCNK1, TMEM50B, LMAN1, SUMF1, APIP, DENND5B, PRPH2, DRC4, CERS5, GOLGA4, ITPR2, NAAA, SUSD1, MIS18A, PEAK1, WSB1, CRLF3, CDK10, TNNI3K, OPN5, GYG1, DDX55, ZNF496, LPIN1, COL28A1, GFPT2, CDON, PDE5A, ORC4, TAP2, WDR45B, FAM162B, RPS26, LRP1B, BDH2, TMPRSS7, PDPK1, ASPN, DSE, EPB41L5, OPN4, FOXN2, RGPD8, SF3B2, GTF3A, DNHD1, EOGT, MTAP, PLA2G7, OR2AG2, TNS2, GUCA1B, SLC68A1, NSF, SLC35F5, PXYLP1, NAALAD2, C1QTNF7, CFAP206, ELK4, HLA-DPB1, PCNX1, LEFTY1, SNRPF, SPATC1L, TNNI2, TAFA2, ARSB, MFAP3, RPN1, CCDC125, PWP2, FAAH, NRG4, AXDND1, USP3, NPHP4, ZNF565, MYO15A, MSH4, ZNF83, PKD1L1, SCN1A, ZDHHC2, CEP164, MSH3, ZNF718, CTSS, PIGP, KLRC1, GALNT3, ALG8, SLC35F1, SCFD1, CCZ1, CFAP92, HEATR5A, SPATA6, CUX1, IGFL4, NMD3, CLCNKA, PLEKHH2, MRAS, PAK1, BTBD16, PAPSS2, RIPK2, TDRD5, RNASEL, RABGEF1, PDGFC, ITGA1, FAM227A, PHACTR4, NECAB2, WDR27, FREM1, DNAI4, KCNK10, HNRNPD, ACER3, ZNF107, DGKE, FGFR4, LDB3, LCA5L, C20orf203, PNPLA7, FPGT, INPP5B, ATP6V1E2, PDPN, PRKCH, GOLGA8B, MIPOL1, CROCC, MAPDA, EFCAB7, ZNF100, LEKR1, F11R, OGFR, ENPP5, MGAM, DCBLD2, MED30, ZNF682, ARSI, P2RY14, MYO6, OGN, ZFAND3, COMMD6, POU6F2, CCDC32, EIF2AK1, NAPRT, CDC7, GSTM3, FBLN7, OPRD1, MAP1LC3A, DNMBP, ITGB3BP, DHFR, POMZP3, STX8, LSM6, DAB1, ZNF738, CCNG2, CLHC1, SEMA4D, AZI2, PCDHA9, FAM184B, KANSL1, ASRGL1, ECM2, TMEM51, SLC35F2, MACROD2, TIPIN, ITIH4, RWDD3, PCM1, GGCT, IQANK1, ST3GAL6, KHDRBS2, FAM153A, CLIC5, HSPA12A, SCART1, KIF25, SLC46A3, HLA-A, FLOT1, MALRD1, PGLYRP2, RWDD2B, ADAMTS20, CFAP300, TMEM120B, TOM1L1, GGT7, LGMN, POC5, FTCDNL1, KNOP1, SCAPER, PTPN12, LANCL1, ANGPT1, EPSTI1, SLC7A2, PILRB, DEAF1, AMZ1, IFT88, GCFC2, ALG6, SCRN3, COL19A1, COL26A1, EEPD1, SLC1A2, CCDC30, LMNTD2, LINS1, SERPIND1, EVI5L, TMX4, ANKRD44, LIAT1, DBF4B, LATS1, KRABD2, CDK5RAP3, NAP1L4, GSAP, CCDC92, ITGAV, COL6A1, SNX19, P2RX7, AS3MT, LARS1, ASAP3, POLI, BKGD, XKR6, ZNG1B, FOXRED2, CDC16, KIAA0825, DHX8, XKR9, PDXDC1, NPIPB2, MARK3, XYLT2, CCNB1IP1, STAT4, DNAH5, PSMB5, PM20D1, DPH1, ADK, GET1, GALC, LYSMD4, PCOLCE2, ZNF730, PAQR3, ZBED4, MYSM1, TTC21A, CCDC7, RMDN2, EXOSC6, TRIM25, B3GALT5, HLA-DMB, PRKCA, KANK3, LRRIQ3, GSTT2B, IL17RC, SERP1, TBC1D3D, LPIN2, TYW5, POLE2, ALMS1, CCDC146, SNX8, MAP3K14, ARL17B, PGBD5, ATF7IP2, ABCC8, CCNJL, TAF1C, SIRAL2, ZNF124, RBL2, TRIM47, EBPL, PRKCB, NPHP3, XRRA1, MPPE1, TXNDC15, GPR171, RANBP17, RNF175, ALS2, SHB, RNASEH2B, SLC9C2, INO80D, HLA-DMA, FLYWCH1, ZNF251, ATRNL1, ZDHHC21, ZNF786, DYNLT5, PRPSAP1, C9orf153, TM2D3, TCEA3, ANKRD18B, VPS53, GLB1L3, ZNF215, WEE2, SH3BGRL2, CCDC82, MCF2L2, ZP3, SORBS3, CD46, PCDH15, SERPINB6, ZNF266, CCDC15, PIWIL2, DRAM2, VWDE, ASAH2B, KLKB1, CSGALNACT1, SNRNP25, BIN3, TOGARAM2, HLA-C, NOB1, TRIM69, C1GALT1, DISC1, CRHR1, PPIL6, KAZN, RRH, KRR1, MGRN1, SAXO2, HS6ST3, CNKSR1, HLA-DOB, FTCD, SBF2, TRAF3, TPM2, RHD, PDE1C, KLRD1, C16orf95, PRSS55, SFI1, ERICH1, PHACTR2, SLC45A2, TTC12, ARL14EP, SLC7A9, EFHB, STK33, TBCE, CEP104, ZNF544, HMGN3, MUC20, SUPT3H, IL10RB, SRA1, PPFIA1, NOL6, CABCOCO1, CHAD, LRRC37A, IL23A, FARP2, NQO2, NELL2, APOLD1, MEIKIN, DRC8, FHOD3, TRIM9, CSRP2, PXK, CENPP, ZNF410, MTCL2, SH3D19, MYBPC1, ZNF37A, SNX25, MYO3A, LDHC, SLC7A6OS, TSPAN9, PLEC, TMPRSS11A, HHATL, GOLGA6L10, DYNC1I2, MDH1B, PTCHD4, PXDNL, EPB41, INPP1, ZSCAN23, EIF2S3B, DDX11, ZDHHC20, SMUG1, GAA, IGLL1, TNFAIP2, TIGD7, ARRDC1, CALN1, HLTF, TMEM184B, KIF16B, PAPSS1, NPIPA5, NOC3L, ZNF566, CTBS, FANCA
Column: media-2.xlsx-Data_S15-Chandelier_Pvalb

Genes (157): TENT5A, PILRB, RHD, IFT46, PDLIM5, MFAP3, VPS37B, SLC35F1, GREB1, ACYP2, POMZP3, DBF4B, NMRK1, MYO6, ADAM22, ANXA11, CHRM2, KNOP1, KCNQ5, FMN2, COLEC11, PTGR2, HSPA12A, STK10, SH3BGRL2, PRRX1, DCHS2, PACRG, SLC5A4, DDX25, MAPDA, SIRAL2, TET2, ERICH1, NRCAM, KCNN4, LRRC1, ST6GAL1, TMEM26, FAM153A, INPP1, ZNF429, TAF1B, NAPRT, KANSL1, XKR9, FRAS1, DSCC1, UBTD2, ANKRD10, LUZP2, HLA-DMA, COMMD6, VPS53, IGLL1, PXYLP1, NEGR1, ZSCAN31, XRRA1, PKD1L1, PNPLA7, ATG10, DDX11, ANKRD7, NBAS, GLIPR1L2, TTC21A, GLDN, LMO7, HEPACAM, WWOX, GRIA1, PRSS55, EEF1AKMT3, DYNLT5, DPH1, HLA-DOB, CENPP, C16orf95, ZNF100, RPN1, GSTO2, ZNF670, MEIKIN, NEK1, PM20D1, DRC4, WBP2NL, LYPD6B, ABCC8, KLHDC4, JAM2, LCN15, LRRC37A, DEMA1, UBASH3B, ITGB3BP, NPIPB2, GSAP, CPNE4, MRAS, DNAH7, CCDC152, MGAM, CD302, SNX8, LSM6, GALNT3, MYRFL, EFHB, COL28A1, TXNDC15, LRRC37A2, CYP2D6, ZC2HC1A, CCDC32, TAP2, WSB1, ZP3, ARL17B, TRIM69, SPATA7, PARVA, ALG8, CDHR1, RPS26, STAG3, MROH7, LINS1, ZNF718, TBCE, APIP, SNX19, BEND7, CRABP1, AP4M1, CCDC163, CDH18, PPFIBP1, ST6GAL2, PSMD13, ZDHHC21, GOLGA8A, SCAPER, PCM1, SOCS2, CKAP2, SLC28A2, NINJ1, PCNX1, STEAP2, CERS5, PZP, TDRD5, ANKRD29, HLTF, TOGARAM2
Column: media-2.xlsx-Data_S15-Lamp5

Genes (1978): SCN11A, ANKDD1A, REELD1, DCBLD2, RBM6, CCDC32, TVP23C, PPFIA1, EPB41L3, EXT2, SNX8, RNASEL, ADAM32, CCNJL, PKIB, AEN, NUP42, LYZL4, KLHL27, SYT10, CLNS1A, METTL24, CD276, AMY2B, ATF7IP2, CD36, LRRC7, FAM162B, MYH3, FBXL13, ST6GAL1, RBBP5, PDZRN4, PTPN2, OR13A1, CLHC1, ZNF451, ARMC3, ZSCAN23, KRR1, LRRIQ3, PSCA, TBC1D1, TPD52L1, SNX31, SLC9C2, ERC1, CAPS, ZNF117, RAB38, PGD, IPMK, MPP2, STT3B, TRPC6, RFLNB, WFS1, WDR27, CTPS1, OPRM1, HDDC2, RFX8, ZNF404, MUC20, AGBL3, CCDC85A, PGPEP1, MAPK3, SPNS2, ZNF786, GLIPR1L2, UPK1B, MICAL1, DDAH1, LRRC2, SIPA1L1, DNAJC14, TMCO4, SLC12A2, PPIL3, PDCD2, FRMPD2, GAB2, PDLIM4, MFAP3, FAM81A, MRAS, DNAH10, CDK10, MALRD1, CCDC34, NDRG4, CDHR3, KDM5B, DNAAF9, IL11RA, C20orf203, MAN1B1, PDPK1, ABCC8, HIGD1C, PTDSS2, PUS10, ROPN1B, SPMAP2L, CASS4, USP47, AADAC, TAB1, CCT6B, CGGBP1, ZNF549, MROH8, CCDC122, MCHR2, SLC35D4, KRI1, SNRNP35, PCDH12, PNPLA7, HID1, RARRES1, RAD51AP2, CD55, ZNF107, MTBP, TPM2, SEL1L2, ECE1, WBP11, OPN4, ZNF471, DENND2B, EEPD1, CCZ1B, TPO, ZNF660, QTMAN, ITGA8, RNF149, ADAM9, PDE10A, PACRG, LARP7, LRP2BP, ANKRD45, MXD3, ZNF587, FAM171A1, TNKS2, EYA3, DNAH17, CDH9, PTPRM, TUT4, PILRB, FAM120B, WDR73, SUSD5, TCF12, GATAD2A, ETV7, APOBEC3H, NLRC3, ACTL10, ZNF365, ENC1, EFCAB6, RNF175, IQUB, ASCC3, RAPGEF6, MROH6, MAP1LC3A, CRIPT, ERAP2, RFC4, KIF16B, ZNF37A, SYCP2L, TMX1, SLC35D1, ANKRD27, TMEM268, ARHGEF4, SCN1A, MGAM, ANAPC4, TAF1C, SLC30A10, ROS1, METTL27, ABO, VIT, VEGFB, B4GALT1, TRAF3IP2, AIRIM, FAM184B, SNAPC1, HLA-C, GMCL1, ZNF155, SLC2A8, RNF157, CC2D2B, TRAK1, ZC3H8, ZNF726, SLC9A8, TRIM47, SMYD4, MPP7, LSM7, CD200R1, DEMA1, SH3GL2, OR14I1, FOXRED2, ZNF195, SLC39A8, RBPMS, DHFR, PARVA, RASGEF1C, BOLA2, P2RX5, FTCD, PKP4, FAM131C, EEF1AKMT3, LEFTY1, ADAP2, PLCZ1, UBA6, AP5B1, SLC2A6, CUX1, UVSSA, EDNRB, ZFAND3, POLE2, DOP1B, UBP1, PKD2L1, CLPSL2, ECM2, PTGER3, CFAP97D2, HACD4, NRAP, TAP2, DGKG, PPAT, CROCC, SPTAN1, MORN1, TMEM170A, SIRAL2, GARNL3, RNF216, SLC44A5, AS3MT, YJU2, TAF1B, CFAP119, HEATR1, TXK, DDX18, ZDHHC11, IQCN, OVOL1, SLC29A4, TBC1D30, SSR1, RRP7A, ASIC2, TMPRSS11D, LMO7, WDSUB1, LCA5, SHCBP1, TMED10, ST6GAL2, ZNF595, ATP8B1, TINCR, PRKCH, ESCO1, POC5, NBPF1, IQCB1, SDCBP2, NSF, TTC9C, SLC35G2, DLEU7, RSRP1, EIF3E, ADK, NPIPB4, THUMPD2, ZBED4, IL10RB, SEC23B, QSOX1, SLC4A8, MTHFR, RAB11A, ESD, THBS3, VSTM5, ATP8B4, ZBTB4, PRKD3, FBXO27, RAD21L1, BEND6, HORMAD1, CCDC82, KHDC1L, LCN8, STEAP1, OSBPL5, KTN1, PRB1, DPY19L2, C9orf153, HSPB7, ATG16L2, KRTAP5-11, PDIA5, ZNF800, INSL6, RSPO4, GYPE, HEPHL1, TAS2R5, INPP5E, CRHBP, STRC, EFCAB5, RAPH1, HPCAL4, TNFRSF17, POM121L2, BKGD, CD53, HLA-DRB1, CAB39L, USHBP1, DICER1, KIAA0825, POMZP3, SPDYE1, ZNF18, GSDME, SMIM10L1, COLEC11, PDLIM3, TIRAP, SEMA4D, DRGX, CD46, TMPRSS11F, GPR135, FGR, TTC13, TP53I3, FBXO36, B3GALT5, MKNK1, RANBP17, SLF2, FAM228B, WASHC4, FCHO1, PPIP5K2, PHRF1, CCDC15, MRE11, ITPR2, MRC2, CHRNA5, DNAAF4, C1GALT1, PLCL1, MRGPRF, MEAK7, PPM1M, MYCBP, TMEM165, TMEM63C, WDR17, RABGAP1L, PLXDC2, PPIP5K1, TCEA3, TOM1L1, PACS1, ALMS1, DNAJA4, NUP93, AARD, ZCWPW1, POLR1B, MARK3, TBC1D32, DNAJC24, ZP3, KCNE4, FBXO42, ALKAL1, STXBP4, SH3D19, FGF23, CNTRL, LDHC, MEIKIN, DCC, CENPE, SLC35F5, THEMIS, RASA3, GGPS1, SNTB2, TAS2R19, TFRC, UBE2G1, HAPLN2, LDB3, OGFOD2, ODF2L, CCDC158, CLN5, TEK, ZNF552, TOR1A, NTAQ1, ZNF813, GNB3, CCDC180, ZNF324, HLA-DPB1, C10orf95, EVI5L, DSCC1, SLC5A8, POLK, BMPER, CPNE8, PLAAT1, UBAP2L, HTR1F, XKR9, FAM114A2, FTSJ3, TNFAIP2, TDRP, HIC1, CKAP2, PDLIM2, DNAAF1, CASP6, HSD17B11, ZDHHC6, ZNF577, DYNLT5, CTSV, GOSR1, EBPL, NT5C3A, THAP4, DENND11, WHRN, CHMP3, DUSP19, DRC4, OPN5, ACOT1, TBC1D2, NOTUM, SCIMP, TTC12, ANKDD1B, ANKRD65, PELI2, LPIN1, FAM241B, FREM1, LRRC27, TIMM23B, C11orf42, COMMD6, TEKT5, PRICKLE1, GTF3A, SNX15, C1orf226, DKK2, SLC9C1, A1CF, PFKL, PLD1, SAPCD2, DCAF4, SLC38A10, AAGAB, SLC35A1, FBXO43, SYT13, SRSF11, CDC73, GBA1, MAPK13, CNOT6L, OR2T10, RPS6KA4, SETD6, QTGAL, ATP9B, ZCRB1, FAIM, DCAF13, QPCT, PDGFRL, ELMOD2, TNFRSF13C, KIF1C, HTR4, SLC35B3, COL6A1, ZNF565, ALG6, TMEM81, LSAMP, NPHP4, BIN3, RAB3B, MACROD2, MORC3, FOCAD, PHACTR4, KCNMB3, FAT2, SPPL2A, MVB12B, ADD3, SH3BGR, XRCC5, ARL17B, GTF2H5, TCTN3, POLR3H, PCDHB2, SNED1, HPF1, ZNF559, ISOC1, TRAF1, INVS, NPIPA5, MIS12, PDZD7, CCDC125, TMEM38B, FKBP9, PCDHGC3, MYLK4, SFRP4, IQGAP1, PIGB, B4GALNT3, PASK, IMPG2, CDHR1, NME9, ZNF263, LRRN1, ALG8, TXNL4A, KATNA1, ZNF568, TM7SF3, SYNJ2, ERICH1, FLG, MAP3K20, RABEP1, ADAT2, AHRR, ACBD4, SKIC2, PLEKHD1, ASRGL1, RGPD8, GALNT8, KCNK15, STX6, ANO7, ZNF566, NBL1, RWDD4, OMD, ZNF667, LRRC1, CPB2, ZC3H7B, RPL12, ZBBX, KANK3, MYH15, TBC1D26, SLC27A2, GAS2, ACOT12, RAB27B, XKR6, MEIOB, GAB1, ASPDH, SERPINB6, WDR88, ZNF623, PLN, CIB2, MXRA7, ESR1, ZNF30, RPP14, PSPC1, WARS1, DENND4B, PEX6, FPGT, GALNT18, CRLF3, ANKMY1, MYBPC2, HYAL3, RIBC2, PZP, ARL9, MYBPC1, FTCDNL1, NALCN, SCRN3, TACC3, GEMIN7, RWDD2B, SYCP3, MAP3K2, RPH3A, STAMBPL1, TRPC1, RIPK2, CABCOCO1, CYB561, SLC6A7, WASHC2A, CYP2U1, GLI4, EAF2, KNOP1, FLOT1, C5orf22, HTR3B, TEC, STK3, GLT8D1, RESP18, LRRC56, WNT2B, LLGL1, SLC12A5, RIC8A, KDM4D, APIP, ARMH1, CRELD1, PWP2, CALML4, ZNF502, RNMT, GSAP, CHKB, TC2N, CPVL, TNFRSF25, CD164, LYVE1, KRABD5, ORAI2, GOLT1A, ATP13A2, ZNF33B, DIMT1, MPPE1, GTF2E2, MAPDA, SPTBN4, RASAL1, CHID1, PDIA6, FLVCR1, TRPM5, NSUN5, NELL1, HSD17B13, DCDC2C, DYNC1I2, ALOX5, PIK3C3, MTA3, SYNE3, SNRPF, GOPC, RAB27A, TRIM16, TOR1AIP1, ZNF334, SEMA3C, ORC4, RAG2, AGAP9, CTSZ, ADGRL2, ZNF251, SHF, TRPV1, ERI1, DBF4B, HACE1, PLK5, PTBP3, DEUP1, CPSF6, NBPF3, CTSS, FN3K, FILIP1, SASH1, FUT2, ADAMTS8, ASTN2, SDCCAG8, GLT1D1, INPP1, TBC1D20, COL28A1, NHLRC2, SCART1, SKAP1, PROSER3, SERP1, EME2, TRMO, ZNF490, MGRN1, SVIL, DEAF1, ZNF599, GSTP1, DDHD2, CD83, ATG4C, TXNDC15, PPP6R2, VPS4A, MOV10, PRPSAP1, PIWIL2, PRSS3, LMBR1, FRAS1, CLEC18A, SLC67A1, GCFC2, ARL16, PAK4, NHLH2, TG, KIAA0586, PYROXD1, SLC4A11, CRYGA, ZNF253, PLEKHH2, TM9SF3, PDXDC1, ATP7B, RTKN2, IFT140, ARMC1, CCDC141, UBE2D3, SNX16, IGHMBP2, CALML6, ZDHHC21, SVBP, CACUL1, PPHLN1, TYW1, SRPK1, MICA, NOMO1, GLB1L3, KCNQ1, TIE1, FAM153A, PPA1, CTSK, SGF29, NPHP3, CLDN4, SERINC5, BCCIP, COBLL1, INF2, PIGF, TRPV3, PSMD13, PM20D1, SMO, CCDC171, MCOLN3, PREX1, TGS1, ART3, VPS33A, C3orf70, GALM, RAB3IP, SRP54, DNAH3, IQANK1, EYA1, DENND10, XYLT2, TTLL11, TOGARAM1, TDRD9, KRABD2, DLC1, DHFR2, LSS, CFAP100, PIGP, SVEP1, AK8, EMCN, LEPR, CCDC57, PRB2, UGP2, ADAMTS19, NRCAM, WWOX, DDX4, NR1H3, CMSS1, EMSY, FARP1, LYSMD4, F11R, EXOSC5, CBLN3, EIF2S3B, PLA2G7, GOLGA6L10, NMUR2, BORCS5, ASPN, EIF2AK3, DENND5B, EXOC3, MARVELD1, IQCH, LARS1, C17orf75, C15orf40, NEK3, GGCT, THUMPD3, EXOC2, PLA2G4C, ZNF501, METTL22, CALHM6, ITGB3BP, ARHGEF12, DAPK2, ANKMY2, SAV1, LEPROT, DCDC1, CELA2B, TTI2, KITLG, LRFN5, PEAK1, DDX59, CENPK, PRSS51, ERC2, MOB3C, ARPC3, SLC41A3, CABYR, RIF1, BOC, MOV10L1, COPA, CIMIP5, TLCD2, SLC7A9, MEOX2, ADAMTSL3, PSMF1, ZNF718, YBX3, CCZ1, CACNA1I, CDC42, RRP15, GINS3, CLIP4, SUSD1, SPINK9, LIMS2, PPM1A, TDO2, ATP6V1C2, FRMD4A, CENPO, ESYT2, PEX5, ERI2, CEP85, C9orf72, DLEC1, RWDD3, SHMT1, PI15, REEP2, TBC1D3, RHOBTB3, RHEX, CALD1, SPATA7, OR2G6, CENPX, EEA1, DENND2A, RFPL2, ALS2CL, CTBS, TAS2R8, ST3GAL6, ZNF846, ASAH1, NAPG, EFCAB7, NPRL3, ALCAM, IFT88, STPG2, ZNF260, ARL17A, CARD18, ZNF675, UNC79, CLBA1, POP5, MAEL, LRRC8B, ULK4, ASAP3, EIF5A, DNAJC12, ASAH2B, CCDC25, POGLUT1, CLPSL1, TPBG, SIPA1L3, CEP112, ACOT8, SUMF1, RNASEH2B, FLYWCH1, COLEC10, GSTM3, BBS9, HPS3, COMMD10, IGLL1, UHRF2, RPN1, UVRAG, TMEM135, MIA2, ASAH2, ASNS, SH2B1, GALNT7, HELQ, ERAP1, TBC1D2B, CAPRIN2, MGAM2, CAST, STX8, KLRB1, CDRT4, DNAH7, STEAP2, TTC32, SPATC1L, FAM110C, FAS, FBXO3, PHTF1, ATP6V0A2, AACS, BAIAP3, BRWD1, VPREB3, CCDC60, SLC24A2, CLEC2D, ARL14EP, LHX2, UBE2E2, HAVCR2, PPP2R3C, ARAP2, APTX, SYNM, ERCC4, TMEM80, USP44, RERGL, CLOCK, ALLC, SPTSSB, MAPK12, CDC16, LAT, CCDC77, CFLAR, GNPTG, UCHL3, KCNK10, HLA-DQB1, ZDHHC22, TBC1D3D, GJC1, AFAP1, DNAI4, TARS3, ARFGAP3, TTLL6, GDF7, RPGRIP1L, ZNF708, BSPRY, TRIM44, BNIPL, FLNB, RFESD, PTGR2, SNAI3, LRRC57, C6orf118, NFE2L2, HELB, ZNF738, GLIS3, WSB1, GBP7, ZNF496, WDR11, PLA2G12A, SEPTIN2, NOB1, LRRC37A2, ZNF34, MED30, SNRPB2, LSM6, CNOT6, PXYLP1, ZDHHC20, NASP, TEX10, MISFA, DHRS11, CHAD, SLC3A1, RFWD3, PLEKHS1, GAL3ST2, AMPH, RHOBTB2, GSTO2, TOPAZ1, CYB5R1, SPCS3, PTPN12, RNF32, GOLGA8A, ZNG1B, WDR6, ACBD5, RGS14, PLEC, SUPT3H, FRA10AC1, TFDP1, CCDC66, FLG2, IMPA2, TRPV2, SLC45A1, RSPH3, TMOD3, RABEPK, PNLDC1, SNRPA1, RBBP8NL, AFDN, SLC29A3, SLC47A2, LIMS1, CBFB, GALNT6, ZNF304, MKX, SMG1, DPH1, P2RX7, ANKRD62, ENTR1, M6PR, PIDD1, SRR, CYP4Z1, POLR2J2, PDE4C, DNAJC16, ZNF14, ZNF682, NFXL1, FUT8, OR9A4, MBTPS1, LCN15, ROBO3, DAAM1, SOX30, ADAMTS13, LCLAT1, SLC52A1, CAPN8, SLC36A4, KIAA1328, CFAP210, APOLD1, DNAI3, GARIN1A, PLCXD2, TMEM163, RBIS, SHB, ZNF461, TSPAN10, TMA16, SHROOM3, HLTF, IGSF8, MYADML2, GIGYF1, SLC68A1, FAM120AOS, SUSD4, RHPN2, CYP7B1, MED10, SPEF2, PSRC1, FREM3, CCNB1IP1, CACNA2D4, ZNF714, RAB17, CRHR1, ZNF202, NUDT12, VAMP8, EIF2B3, MRLN, ASB14, ING5, STON1-GTF2A1L, SLC5A4, TIPE3, ZNF561, WDR64, MAK, C3orf52, FANCA, FSD2, KCNMB2, GINS2, PTS, SLC46A2, TTC23, MMP24OS, CFAP300, ALS2, TAOK3, BRAF, MED12L, TSEN15, RPEL1, ZNF610, PCNT, MYRFL, ZNF783, CLPTM1L, PRPH2, ALOX15, PCNX4, IFT54, AXDND1, WBP2NL, MON2, UBE2J1, BBS1, ITGBL1, CFC1B, PLA2R1, ZNF589, IFIT2, SWAP70, DNAH12, PCM1, SERPIND1, SPON2, CEP104, DRAM2, SLC4A7, RB1, MROH7, OGN, CTSO, KLRD1, FBXO17, SPATA6, FKRP, STAG3, INO80E, SPDYE2, FHL2, CPA4, SDK1, FAM81B, SULT1A2, ZNF320, GMCL2, EPG5, ECE2, SERPINE2, ZNF839, TSPAN2, ZNF670, ITGA9, DRICH1, CORO6, ZNF695, HLA-DOB, PKD2L2, FBXW10B, MERTK, ATP6V1E2, PGBD1, MYO6, CFAP206, AEBP2, ELP1, ATRIP, NQO2, ZKSCAN3, PLXNA1, GNA15, ELAPOR1, MSH4, KIF27, PTGDR, GET1, SFI1, VPS9D1, CCDC93, ACKR2, GLO1, ZNF420, COP1, ZNF774, NAPRT, MTREX, LYST, GGT7, PCOLCE2, ACBD7, SLCO2A1, ACER3, C16orf95, CASP7, PRKD1, ZNF8, CA3, PRMT7, FBXO21, ARL15, PLAC8L1, ZNF793, TMEM272, TPH1, TYMP, ANKRD10, ST8SIA3, ZNF736, TNS3, ZFYVE1, DNHD1, ZNF135, SHTN1, CCDC175, NRG4, GRK4, COG8, VPS53, NBAS, NMRAL1, NUCB2, ITGB8, ASB18, HYI, KLRC2, TMEM60, CPNE3, NEK10, GUCA1B, PDE6H, ARHGAP27, ZSCAN21, PBRM1, OGFR, GGA2, ST6GALNAC3, HLA-DOA, LRRC39, UCHL1, LMAN1, GRAMD1C, DDX11, CCDC148, CNTNAP4, USP36, RUBCNL, CUZD1, GPR137B, ZNF680, RFX2, TP53I13, ZNF668, CRHR2, ADAMTS16, KDM1B, LIMK2, TRIM55, LGI4, ISLR, CDH3, OSCP1, TFCP2, GOLGA6L4, TYW3, VPS13A, SF3B2, SLCO4C1, PDC, SH3RF3, PIK3R3, PSTK, MTAP, DPP4, WNT5A, DENND3, LDHAL6A, PKD1L1, PHF20, AGAP5, TAPT1, EDDM13, TTC28, CARD19, TMPRSS9, UEVLD, ARFGEF2, KCNQ5, SAR1A, RABL2A, SLC7A6OS, CCR10, RNF114, CDK6, EPB41L5, RAD9A, SRA1, HLA-DQB2, RPS27L, ITPKB, ZSCAN26, RUFY1, CLMB, HEATR3, TRIOBP, MCOLN2, SLC35E3, DENND4C, ZSCAN31, GNMT, MSH3, CDK5RAP3, WFDC1, GFPT2, PIGZ, PPIE, ZNF181, CATSPERB, EPB41L4A, FOXN2, PDE5A, EME1, SLC36A1, TAF2, CORO2A, DAPK1, ZNF254, CERS5, DEPTOR, TBC1D7, CACHD1, CEP78, PPIL6, PPFIBP1, USP40, TPST2, EEF2K, GPX3, ZNF98, DNAH5, METTL21C, DDX55, SPAG6, CABIN1, HNRNPD, TSPAN9, CRYBG3, RPS26, TRPM2, WDPCP, MSL1, CDH10, ZNF429, TRABD, CTSA, PHLDA3, HS1BP3, OSGIN2, ZSCAN18, TOPBP1, PPP3CC, UTP23, SKAP2, SPATA1, HEXB, SLC11A2, CRYM, PRDM15, SMCO4, HK2, HLA-DMA, OVGP1, ATG10, CABP1, NEK1, TYW5, CFAP221, RALBP1, ADGRV1, GML, TANGO2, FAM47E, SPEG, PCDHB9, ZNF611, THEM6, FAM163A, PAPSS2, LRP11, RNFT1, SYN3, DNALI1, PHOSPHO2, HLCS, KCNN4, VIPR2, BTBD16, UPF3A, ZNF597, SLIT2, LEKR1, LMO3, NOL6, C2orf80, LSMEM1, KBTBD11, XRRA1, CENPP, NAF1, ACMSD, TTC21A, METTL2B, TARS1, GABRR2, MAML2, ABCC4, SPPL3, PDPN, NPIPB12, ERGIC3, MAP2K5, MAPRE2, ITIH4, TTC3, SMIM22, NUMB, ZNF445, DNAJC10, IKBIP, SCFD1, CAMLG, MCF2L2, CCDC154, DHX35, HMGN2, ZNF266, TAF11, SPATA6L, JPH1, ANKRD18B, CCAR2, P2RX6, LMBRD1, TMIE, GLB1, NME7, ZNF626, CCBE1, TRIM67, ZNF727, SHLD2, SLC43A1, IGSF5, ZC2HC1A, LINS1, RBL2, TBC1D31, GPN1, SAT2, COL5A2, HYOU1, SIGIRR, BSND, TSHR, VSIG10, YIPF1, EPDR1, ALG10B, GDA, LY6H, ATP6V0A4, AOAH, SULT1A4, LIAT1, IKBKE, SUDS3, ENTPD3, ALPK1, IFNAR2, SPARC, DYNC1I1, PDE6C, BRD3, FRMD6, ERCC5, SH2D4B, NOC3L, NPIPB2, RHOJ, CCDC7, CFTR, COMMD7, KCNJ9, STPG1, CEP290, CCDC178, DCUN1D1, EXOC6, ESYT3, SCGB3A1, MAN2A1, LPA, CLIC5, PSMB5, COL24A1, POFUT3, CFHR4, INTS1, NT5E, HARS1, ZCWPW2, CWF19L1, CPAP, KCNRG, NPIPB7, TRMT10B, MUC5B, AMOTL1, GPR63, U2AF1L4, ZNF544, CDC7, SLC28A2, STXBP3, ZNF100, CIB1, HLA-F, ZNF587B, HIPK4, CD5, FGF7, C5orf47, YEATS4, GPR83, ACYP2, GOLGA8R, GREB1, ABHD17A, CNKSR1, GP6, DNMT3B, BAAT, AMPD3, TMEM170B, FADS3, FAAH, RAET1G, SMC6, OR8A1, CFAP46, PCDHA9, DHX34, WNK1, SEC22A, RRAS2, SCAPER, TAS2R43, DSE, SEC31B, PYROXD2, MYSM1, C1QTNF7, ARHGAP35, STAU2, TIPIN, SLC46A3, KCTD6, FARP2, CENATAC, GRK7, NOS2, RHD, CTSH, SEC14L1, CDH2, UPK1A, SNX19, NT5C2, MDH1B, CTTNBP2NL, SYT14, CADM2, ZBTB1, CAPN9, GPR171, ANKK1, LY6D, RALGPS1, P2RX4, DCBLD1, SLC2A13, CCR8, ZNF534, INPP5B, MASP2, C6orf62, CCDC88B, FBXO34, FHIP1A, HLA-A, CCHCR1, SF3B1, ITPKC, NEO1, CAMKK2, RCAN2, GAA, ELP3, ANKRD7, TMPRSS11A, TRANK1, ADCY3, ZNF91, YTHDC2, TMTC1, NFX1, TTC5, STAT1, GPR161, ENPP5, TBCE, CERS3, CA1, CEP44, RIOK3, CDON, RABGAP1, KCNT1, SESTD1, FAM222B, CASQ1, TOGARAM2, LAMA5, RPL7L1, NTF4, PTGER2, RRP1B, NAAA, ZC3H3, PARP11, BTNL2, POLI, LY6G5C, PAK1, MUC15, TDRD5, TNNI3K, RAB3C, ERMARD, CENPM, KLRK1, LCA5L, LRRC37A, ATG12, FBLN5, SHOC1, SH3YL1, TDRD6, MICB, DZANK1, ADAT1, FAM227A, SLC30A6, SH2B2, MYO9B, SCGB2B2, WDR45B, INO80D, SLC12A8, GLG1, RASGRF2, YIPF7, KRTCAP3, PHLDB3, HLA-DMB, HSPA12A, AFG2A, NLRP2, TSBP1, STOX1, RASGRF1, ZPBP, TRIM69, ZSWIM5, ANKEF1, NES, LAMC2, PRSS55, SAXO2, BAZ2B, MYO1E, TYW1B, MCTP1, RNASET2, RMI2, ROPN1L, POLR1D, SMUG1, DPY19L4, ROR2, CYP2D6, GPRIN3, ACVR2A, AQP7, FEZ2, SMARCA5, LRP12, ESRRB, CARF, PNISR, INTS10, CD247, AEBP1, ZFPM2, KLHL23, NPIPB9, C21orf58, SART1, SLC38A8, CCDC59, MAN1A2, PRKCB, CCDC163, DIPK1A, NFKBIZ, FAM184A, ASB8, MCPH1, PRKCD, RAI14, RNF8, MUC12, FAM110D, C2orf76, DNM1, SEMA5B, NPIPB3, MZF1, OR2T11, RAPGEF4, ZNF551, ZKSCAN1, ATAD3C, ZNF208, TMPRSS7, LRCH1, EXOSC6, NARF, PLSCR1, AKAP11, POU6F2, RNF213, RAD21, KLHDC4, DBN1, SACK1H, FBXO7, RARS1, CPE, RRH, CAPN12, WIPF3, TBCK, SCMH1, EIF2AK1, RUNX1, TESC, C12orf60, NSUN6, CCDC110, SFMBT1, TMEM26, HAT1, ZNF772, ARRDC1, PLCXD3, POLD3, EFHB, NMRK1, LASP1NB, NPIPA1, NAA80, P2RY14, MAST4, A3GALT2, IGFL4, KLRC1, LATS1, MYOM2, MSTO1, CCDC13, SYCE1L, PAX8, SEPTIN12, ZNF519, CNST, ZNF221, GNA14, PBX3, MARVELD3, ZNF124, CCDC170, KANSL1, YAP1, NUDCD2, SLF1, ATG14, CCNO, HLA-B, TRIM9, AKTIP, TRPC4AP, ICA1L, REEP1, FAM228A, PXN, RNF212, TYSND1, DDX10, PILRA, APPL2, ULBP2, TMEM50B, CCND3, RFPL3, STIM2, BHMT, TRIM33, FBLN7, VWDE, PCDHB7, CFAP299, SEC16B, ITFG2, FLCN, OBSCN, POLR3G, ZNF101, CEP164, PLEKHG5, DHX8, SFTPA2, RAD51C, GALC, DDX6, TMEM87B, SLC60A2, SPIDR, RGS12, RABGEF1, RASSF5, SORBS1, EML4
Column: media-2.xlsx-Data_S15-L2_3_IT

Paper: PMC10983939 (part 1 of 3)
